Paper: PMC8116035
Source: Rummagene, which extracts columns of genes from supplementary tables. Genes are given as human symbols even where the study used another organism, and not in the table's order.

Column: cm9-134-1064-s001.docx-0-Closest_Gene
Caption: Supplemental Digital Content
Genes (59): AADAT ABO ACMSD ADCY9 BCAS3 CA8 CADM1 CAPZB DET1 DIO1 DIO2 FNBP4 FOXA2 FOXE1 GATA3 GLIS3 HES1 HLA-DPB1 ID4 IGF2BP2 IGFBP5 INSR ITPK1 KALRN LHX3 MAF MAGI3 MBIP MC4R NCOR1 NEK6 NFIA NKX2-3 NR3C2 NRG1 NSF PDE10A PDE8B PRDM11 PRKX PSORS1C1 PTEN SASH1 SLC17A4 SLC25A37 SLC25A52 SLCO1B1 SNX29 SOX9 SPATA13 SULF1 SYN2 TG TM4SF4 TPO TSHR TTR USP3 VAV3
